Paper: PMC8836089
Gene lists read by software from the paper's tables and supplementary files (Rummagene). Names were converted to human gene symbols, whatever the organism studied; row order is not kept.

Column: ijms-23-01490.nxml--Pro-Apoptotic
Genes (8): BAD, BCL2L11, BID, FAS, PYCARD, TNFRSF10B, TNFSF10, TP53
